Paper: PMC4827373
Source: Rummagene, which extracts columns of genes from supplementary tables. Genes are given as human symbols even where the study used another organism, and not in the table's order.

Column: main.nxml--Candidate_gene_or_near_locus
Caption: candidate genes were recently identified to be associated with large artery and cardioembolic disease (**Table 3**)  Common variants of widely confirmed genes associated with sporadic stroke phenotypes⁎NOTCH3HTRA1COL4A2HDAC9TSPAN2SUPT3H/CDC5LZFHX3PITX2ALDH2
Genes (8): COL4A2, HTRA1, NOTCH3, ZFHX3, HDAC9, PITX2, ALDH2, TSPAN2
